Paper: PMC9324882
Source: Rummagene, which extracts columns of genes from supplementary tables. Genes are given as human symbols even where the study used another organism, and not in the table's order.

Column: cancers-14-03375.nxml--Markers
Caption: cases of BPDCN [12] in which NGS-based mutation analysis was performed. As shown in **Table 2**  Comparison of the mutational profile between pDC-AML (n = 53) and BPDCN (n = 50)RUNX1ASXL1DNMT3ASRSF2BCORNRASFLT3TET2ZRSR2IKZF1
Genes (10): CD14, CD19, CD2, CD33, CD7, FCGR1A, FUT4, IL3RA, MPO, PTPRC
